Paper: PMC6732948
Source: Rummagene, which extracts columns of genes from supplementary tables. Genes are given as human symbols even where the study used another organism, and not in the table's order.

Column: ol-18-04-3754.nxml--Gene_symbol
Caption: domain containing GRB2 like 2 endophilin A1 and vesicle associated membrane protein 2 (VAMP2; **Table I**)  Summary of the functions of the 11 hub genesITGB1MYCERBB2NOTCH1ACTBRAB5BAVPSYNJ2ITSN2SH3GL2VAMP2
Genes (11): ACTB AVP ERBB2 ITGB1 ITSN2 MYC NOTCH1 RAB5B SH3GL2 SYNJ2 VAMP2
